Gene lists read by software from the paper's tables and supplementary files (Rummagene). Names were converted to human gene symbols, whatever the organism studied; row order is not kept.

Genes (35): ACTN4, AGRN, AHNAK, ANXA6, ARF6, ATP1B1, CLTC, CTNNB1, CTNND1, CYFIP1, DIP2B, DYNC1H1, EHD1, EHD4, EPCAM, ERBB2, FASN, FKBP4, GDI2, GNA11, GNAS, IGSF3, IQGAP1, KRT8, MYO1C, NCKAP1, NIBAN2, NRAS, PGK1, PLXNB2, RAB5B, RAC1, RAP1B, RAP2B, SNAP23
Column: 41467_2025_62862_MOESM3_ESM.xlsx-9_Differential_in_cancer_EVs-Protein_genes_upregulated_in_breast_cancer_EVs

Genes (98): ACTB, ACTN1, ADAM9, ALCAM, ANXA1, ANXA2, BSG, CCR2, CD2, CD200R1, CD300A, CD33, CD44, CD46, CD47, CD55, CD58, CD6, CD74, CD86, CD93, CD99, CR1, DPP4, EMB, F11R, FLNA, FN1, HBB, HLA-A, HLA-DRA, HLA-DRB1, HLA-DRB5, HLA-E, HSPD1, ICAM1, ICAM2, ICAM3, IL1RAP, IL27RA, ITGA1, ITGA11, ITGA2, ITGA2B, ITGA3, ITGA4, ITGA5, ITGA6, ITGAL, ITGAM, ITGAV, ITGAX, ITGB1, ITGB2, ITGB3, ITGB5, ITGB7, JAML, L1CAM, LGALS1, LILRB1, LILRB2, LILRB4, MILR1, MSN, MYH9, NECTIN2, NECTIN3, NEGR1, NEO1, NPTN, NT5E, PECAM1, PLAUR, PLPP3, PLXNB2, PPIA, PRNP, PTAFR, PTPRC, PVR, RAC2, ROBO1, RPS3, SELPLG, SEMA4A, SEMA4D, SERPINF2, SIRPA, SIRPB1, SLC7A1, SPINT2, SPN, STK10, STXBP3, TFRC, TLN1, VNN1
Column: 41467_2025_62862_MOESM3_ESM.xlsx-10_Human_Monocytes-Proteins

Genes (173): ABAT, ACTB, ACTG1, ACTN1, ADAM9, AFDN, AKT1, ALCAM, ALOX5, ANXA1, ANXA2, AP3B1, AP3D1, ATP2C1, B2M, BAIAP2, BSG, CASP3, CBFB, CBLL1, CCDC88B, CD2AP, CD33, CD4, CD44, CD47, CD58, CD74, CD81, CD84, CD9, CD99, CEBPB, CLIC1, CORO1A, CSK, CSRP1, CTNNA1, CTNNB1, CTNND1, CTSG, CYFIP2, DHPS, DNAJA3, DOCK8, DUSP3, ELMO2, EMILIN2, EZR, FADD, FERMT3, FIBP, FLOT1, FLOT2, FNDC3A, FYN, GLMN, GNAS, GOLPH3, GPNMB, HLA-DRB5, HMGB1, HSPB1, HSPD1, HSPH1, ICAM1, IL4I1, ILK, IRAK1, ITCH, ITGA3, ITGA4, ITGA5, ITGAL, ITGAM, ITGAV, ITGAX, ITGB1, ITGB2, ITGB5, ITGB7, JAK1, LAPTM5, LGALS1, LGALS3, LGALS9, LIMS1, LPP, LYN, MAD1L1, MAPK14, MBP, METAP1, MSN, MYADM, MYH9, MYL12A, MYL9, NCK2, NCKAP1L, NDFIP1, NECTIN2, NF2, NINJ1, NPTN, NT5E, PAG1, PAK4, PALLD, PARVA, PDLIM1, PDLIM5, PECAM1, PIEZO1, PIP5K1C, PLAUR, PLEK, PLXNB2, PNP, PPIA, PPM1F, PPP1CA, PRDX2, PRKAR1A, PRKCD, PRNP, PSEN1, PTPN11, PTPN23, PTPN6, PTPRC, PYCARD, RAB10, RAC2, RAP2B, RASAL3, RDX, RELA, RHOA, RIC8A, ROCK1, RPS3, RUNX3, S100A11, SART1, SASH3, SCRIB, SERPINB8, SHC1, SIRPA, SLC7A1, SPN, SRC, STK10, STXBP3, SWAP70, SYK, SYNJ2BP, TFRC, TGFB1, TIPE2, TLN1, TLN2, TMOD3, TRAF6, TYK2, VAV1, VCL, VMP1, WNK1, YES1, YTHDF2, ZFP36L1
Column: 41467_2025_62862_MOESM3_ESM.xlsx-11_THP1-Proteins

Genes (292): ABAT, ABL1, ACTG1, ACTN1, ADA, ADAM8, ADAM9, AKNA, AKT1, ALCAM, ALOX5, AMBRA1, AMIGO2, ANK3, ANXA1, ANXA9, AP3B1, AP3D1, ARVCF, ATP2C1, B2M, BAD, BAIAP2, BAIAP2L1, BCL10, BCL2, BCL6, BLK, BLOC1S4, BSG, CADM1, CARD11, CASP3, CAV1, CBLL1, CCDC88B, CD27, CD2AP, CD44, CD46, CD47, CD58, CD70, CD80, CD81, CD84, CD86, CD9, CD99, CDH1, CEBPB, CELSR1, CELSR2, CLDN7, CLIC1, CORO1A, CSK, CSRP1, CSTA, CTNNA1, CTNNB1, CTNND1, CYFIP2, CYP1B1, DENND6A, DHPS, DLG1, DLG3, DLG5, DNAJA3, DNAJB6, DOCK8, DSP, DUSP3, EBI3, EFNB2, EGR3, ELMO2, EMB, EPB41L5, EPCAM, EPHB3, ERBB2, ETS1, EZR, F11R, FADD, FCGR2B, FCHO1, FER, FERMT3, FIBP, FLNA, FLOT1, FLOT2, FNDC3A, FOXO3, FYN, GATA3, GLMN, GNAS, GOLPH3, GPAM, GTPBP4, HLA-A, HLA-DMA, HLA-DMB, HLA-DOA, HLA-DOB, HLA-DPB1, HLA-DQA1, HLA-DQB1, HLA-DRA, HLA-DRB1, HLA-E, HSPB1, HSPD1, HSPH1, ICAM1, ICAM2, ICAM3, IGFBP2, IL4I1, ILK, IRAK1, ITCH, ITGA2, ITGA3, ITGA4, ITGA5, ITGA6, ITGAL, ITGAV, ITGB1, ITGB2, ITGB5, ITGB7, JAK1, JAK2, JAK3, JUP, KIFAP3, KLF4, KRT18, L1CAM, LAMA5, LGALS1, LGALS3, LIMS1, LPP, LYN, MAD1L1, MAD2L2, MALT1, MAPK14, MAPK7, MBP, MDK, METAP1, METTL3, MIA3, MILR1, MINK1, MSN, MYADM, MYH9, MYL12A, MYL9, NCAM2, NCK1, NCK2, NCKAP1L, NDFIP1, NEO1, NF2, NFAT5, NFKBID, NFKBIZ, NKAP, NOTCH1, NPTN, NRCAM, NT5E, PAG1, PAK4, PALLD, PARVA, PAWR, PCDH1, PDE5A, PDLIM1, PDLIM5, PIEZO1, PIK3CA, PIP5K1C, PKP2, PKP3, PKP4, PLEK, PLEKHA7, PLXNB2, PNP, PODXL, PODXL2, PPIA, PPM1F, PPP1CA, PRDX2, PRKAR1A, PRKCA, PRKCD, PRKCZ, PRNP, PSEN1, PTAFR, PTK2, PTPN11, PTPN2, PTPN23, PTPN6, PTPRC, PTPRF, PTPRS, PYCARD, RAB10, RAC2, RAP2B, RARA, RASAL3, RASGRP1, RC3H1, RC3H2, RDX, RELA, RET, RHOA, RHOH, RIC8A, RIPK2, ROCK1, RPS3, RUNX1, RUNX3, S100A11, SART1, SASH3, SCRIB, SDC4, SELL, SEMA4A, SEMA4C, SEMA4D, SERPINB8, SHC1, SLC39A8, SLC7A1, SOX13, SPINT2, SRC, SRF, ST3GAL4, STAT5B, STK10, STXBP1, STXBP3, SWAP70, SYK, SYNJ2BP, TFRC, TGFB1, TIPE2, TJP2, TJP3, TLN1, TLN2, TMOD3, TNIP1, TRAF6, TYK2, VAV1, VCL, VEZT, WNK1, YES1, YTHDF2, ZBTB1, ZBTB7B, ZC3H12A, ZC3H8, ZFP36L1, ZMIZ1, ZNF703
Column: 41467_2025_62862_MOESM3_ESM.xlsx-MCF7-Proteins

Genes (1240): AAAS, AARS2, ABCC3, ABCD1, ABCF2, ABCF3, ABHD12, ABHD14A, ABHD16A, ACADM, ACADVL, ACAT1, ACIN1, ACOT1, ACSL5, ACTL6A, ACTN4, ADAM10, ADAM17, ADAM8, ADAM9, ADAMTS15, ADGRE5, ADGRG1, ADNP, AFAP1, AFDN, AGO2, AGR2, AGRN, AGTPBP1, AGTRAP, AHCYL1, AHNAK2, AIFM1, AJUBA, AK2, AKR1B1, ALB, ALDH3A2, ALG6, ALYREF, ANKFY1, ANKLE2, ANLN, ANTXR2, AP1G2, APLP2, APOA1, APOB, APOC3, APOO, APP, ARAF, ARF4, ARF6, ARFGAP1, ARFIP2, ARHGEF2, ARHGEF7, ARMCX3, ARRB1, ATAD2, ATAD3A, ATG9A, ATL3, ATM, ATP11A, ATP13A3, ATP1A1, ATP1B1, ATP2B4, ATP5IF1, ATP5PB, ATP6AP1, ATP6V1A, ATPAF2, ATXN10, AUP1, AURKA, AXL, B3GALT6, B4GALT7, BACC1, BAG3, BAG5, BAG6, BAIAP2, BASP1, BAX, BAZ1B, BCLAF1, BMPR1A, BOP1, BPNT2, BRD4, BRIX1, BROX, BSG, BST2, BTAF1, BTF3, BTF3L4, BUD13, BUD23, BUD31, BYSL, BZW2, C11orf98, C17orf75, C1GALT1C1, C5orf15, C9, CALCOCO2, CALR, CAMK2D, CARS1, CARS2, CAT, CAV2, CAVIN3, CBX3, CCAR1, CCAR2, CCDC51, CCDC9B, CCN1, CCPG1, CD320, CD59, CD63, CD74, CD81, CD82, CD9, CD99L2, CDC23, CDC42, CDC5L, CDC73, CDCP1, CDK13, CDK2, CDK7, CDK9, CEBPB, CEMIP2, CENPF, CENPV, CEP131, CEP250, CERT1, CHD4, CHERP, CHID1, CHMP4B, CHP1, CHRAC1, CHST14, CHTF18, CIRBP, CLCC1, CLDN12, CLDND1, CLGN, CLIC4, CLK1, CLN3, CLPB, CLPTM1, CLU, CNPY3, COG2, CORO1C, COTL1, CPD, CPSF6, CPT2, CRYBG1, CSF1, CSNK1D, CTBP1, CTCF, CTDSPL2, CTNNA1, CTNNB1, CTSA, CTSC, CTSD, CTSZ, CUL4B, CWC15, CWC22, CWC27, CYB561, CYCS, CYP1B1, DAG1, DAGLB, DBNL, DCAF1, DCBLD2, DCXR, DDB1, DDX1, DDX17, DDX21, DDX23, DDX27, DDX39A, DDX39B, DDX42, DDX46, DDX49, DDX5, DDX51, DDX56, DECR1, DEK, DHPS, DHRSX, DHX16, DHX36, DHX37, DHX38, DHX8, DIMT1, DIP2B, DNAJA1, DNAJA2, DNAJB12, DNAJB6, DNAJC13, DNAJC16, DNAJC17, DNAJC5, DNAJC8, DNMT1, DOCK7, DOCK9, DPAGT1, DPF2, DPM1, DPP9, DPY19L1, DRG1, DSG2, DUSP12, DUT, DYNC1LI2, EBNA1BP2, ECHDC1, ECHS1, ECI1, ECI2, EDEM3, EDF1, EDIL3, EEA1, EED, EEF1B2, EEF1D, EFNB2, EFTUD2, EGFR, EHD2, EID3, EIF3G, EIF4A2, ELAC2, ELAVL1, EMC9, EMG1, ENDOD1, ENO1, ENO3, ENSA, EOGT, EPDR1, EPHA2, EPHB4, EPN1, EPS15L1, EPS8, ERAP1, ERCC1, ERCC2, ERGIC3, ERLIN2, ERO1A, ERP29, ERP44, ESAM, ESRRA, EVA1A, EWSR1, EXOC7, EXOSC1, EXOSC10, EXOSC3, EXOSC4, EXOSC7, EXOSC9, EZR, F2, F2RL1, F2RL3, F3, F5, FADS2, FAF1, FAF2, FAHD1, FAM114A1, FAM120A, FAM162A, FAM177A1, FAM50A, FAM91A1, FARP1, FAT1, FAU, FDX1, FEM1B, FKBP11, FKBP15, FKBP2, FKBP5, FKBP9, FLNB, FLNC, FLOT1, FMNL1, FN1, FOSL2, FRG1, FTH1, FTL, FUBP3, FUNDC2, FYCO1, G3BP1, GABARAP, GALNT1, GANAB, GATAD2A, GDI2, GFM1, GFPT1, GGCX, GGT1, GGT5, GIGYF2, GINM1, GLB1, GLG1, GLS, GLT8D1, GLUD1, GMPPB, GNA13, GNAI2, GNAI3, GNAS, GNB2, GNS, GOLGA3, GOLGA7, GOLIM4, GOLM1, GOLPH3L, GOPC, GORASP2, GOSR2, GPAT3, GPATCH4, GPI, GPKOW, GRN, GRWD1, GSDME, GSN, GTF2I, GTF3C4, GUSB, GYG1, H1-0, H1-10, H1-2, H1-4, H2AX, H2BC12, H3-3A, H6PD, HADH, HBA1, HBD, HCCS, HCFC1, HDAC1, HDLBP, HEATR6, HELZ2, HERC4, HERC5, HEXB, HGH1, HIP1R, HK1, HLA-A, HLA-DRA, HLA-DRB1, HLTF, HMGA2, HMOX1, HMOX2, HNRNPA0, HNRNPA1L2, HNRNPAB, HNRNPC, HNRNPD, HNRNPDL, HNRNPF, HNRNPH3, HNRNPK, HNRNPM, HNRNPR, HNRNPU, HNRNPUL2, HOOK3, HP1BP3, HSD17B10, HSD17B4, HSDL1, HSDL2, HSP90B1, HSPA14, HSPA5, HTRA1, HYOU1, IARS2, ICAM1, ID1, IDE, IDH2, IFI16, IFIT1, IFIT2, IFITM3, IFNGR1, IFRD2, IGF2BP2, IGFBP7, IK, IL6ST, ILF2, ILF3, INTS11, IPO4, IPO8, IQGAP3, IRF2BPL, IRGQ, ISG15, ISG20, ITCH, ITGA5, ITGA6, ITM2B, ITM2C, ITPR3, ITPRIP, IVD, JAGN1, JAK1, JMJD6, JUP, KAT7, KCNN4, KEAP1, KHSRP, KIDINS220, KIF18B, KIF23, KIF4A, KIN, KRI1, KRR1, KRT13, KRT18, KRT19, KRT7, KRT8, KRT80, KRT86, L1CAM, L2HGDH, LACTB, LAMA5, LAMB1, LAMB2, LAMB3, LAMC2, LAMP1, LAPTM4A, LAPTM5, LARP7, LARS2, LDLR, LEMD2, LEMD3, LEPROT, LGALS1, LGALS3, LGALS8, LHFPL2, LIG3, LIMA1, LIPA, LITAF, LMNB2, LONP1, LPCAT1, LRP1, LRP10, LRP5, LRPPRC, LRRC8C, LRRFIP1, LSM2, LSM6, LSM8, LTBR, LTF, LUC7L, LUC7L2, LUZP1, LYRM7, MACF1, MAFF, MAFG, MAGED2, MAN2A1, MAN2B1, MANF, MAP1B, MAP1LC3B2, MAP7D1, MARCHF5, MARCKS, MATR3, MAVS, MBD3, MCAM, MCCC1, MCCC2, MCM2, MCM3, MCM4, MCM5, MCM6, MCM7, MED17, MED27, MED6, MELTF, MESD, MFGE8, MFSD8, MGME1, MGST3, MIA2, MICU2, MKI67, MMP14, MMS19, MOCS2, MPHOSPH10, MPRIP, MRE11, MRM3, MRPL11, MRPL21, MRPL37, MRPS15, MRS2, MSH2, MSH6, MSMO1, MTA1, MTA2, MTCL2, MTG1, MTHFD1L, MTHFD2, MTMR1, MTMR3, MTPAP, MTREX, MUC5AC, MVP, MYBBP1A, MYD88, MYDGF, MYEF2, MYO19, MYO1C, MYO6, NAA40, NAP1L4, NAT10, NBR1, NCAPD2, NCAPD3, NCAPG, NCAPG2, NCAPH, NCBP1, NCBP2, NCEH1, NCOA4, NCOA5, NDFIP1, NDFIP2, NDUFB10, NDUFB9, NECTIN2, NEK7, NELFA, NELFCD, NELFE, NEU1, NEXN, NFXL1, NHLRC3, NIBAN1, NIPSNAP3A, NKRF, NLRX1, NOC3L, NOC4L, NOL7, NOLC1, NOM1, NONO, NOP10, NOP14, NOTCH1, NOTCH2, NPC2, NPM1, NPM3, NR2C2AP, NR3C1, NRAS, NRP1, NSDHL, NSUN5, NT5DC3, NUCB2, NUCLEOLIN, NUDT19, NUMA1, NUP160, NUP210, NUP214, NUP88, OAS2, OASL, OGA, OGDH, OGFR, OGT, OPA1, OPA3, OPTN, ORAI1, OSBPL3, OSBPL9, OTUD6B, OXCT1, P4HA2, P4HB, P4HTM, PABPC4, PABPN1, PACSIN2, PALLD, PARP1, PARP4, PAXX, PC, PCBD1, PCDHGB2, PCNA, PDAP1, PDE12, PDHX, PDIA3, PDIA4, PDIA6, PDK1, PDLIM7, PDP1, PDPR, PDS5A, PEDS1, PEPD, PFN2, PHAX, PHF3, PHF6, PI4K2B, PIGO, PIGS, PIK3C2A, PIK3R4, PIP4P1, PITPNA, PITRM1, PKMYT1, PKN1, PLAU, PLCB3, PLD1, PLD3, PLEKHA5, PLIN2, PLK1, PLOD1, PLOD2, PLRG1, PLS1, PLXNA2, PLXNB2, PMEPA1, PML, PNKP, PNPLA6, POFUT1, POGLUT1, POGZ, POLD1, POLD2, POLE3, POLR1G, POLR2A, POLR2B, POLR2C, POLR2H, POP1, POR, POTEI, PPAN, PPHLN1, PPIF, PPIH, PPOX, PPP1CA, PPP1R12C, PPP1R18, PPP4R3A, PPP4R3B, PRDX4, PRDX5, PRKAR1A, PRKD2, PRKDC, PRMT1, PROCR, PRORP, PRPF19, PRPF3, PRPF31, PRPF38B, PRPF4, PRPF6, PRPF8, PRRC2A, PSAT1, PSEN1, PSIP1, PSMB6, PSMC3, PSMC6, PSME3, PSME4, PSPC1, PTBP1, PTCD3, PTP4A1, PTPRA, PTPRE, PTPRF, PTPRJ, PTPRM, PTRH2, PTX3, PUF60, PURB, PUS1, PVR, PWP2, PXDN, PYCR2, QARS1, QSOX1, QSOX2, RAB10, RAB11FIP5, RAB12, RAB14, RAB18, RAB1A, RAB1B, RAB22A, RAB27B, RAB2A, RAB32, RAB34, RAB35, RAB5A, RAB5B, RAB5C, RAB7A, RAB8A, RAB8B, RAB9A, RACGAP1, RAD21, RAD50, RALA, RALB, RANBP3, RAP1B, RAP2B, RAVER1, RB1, RBBP4, RBBP5, RBM10, RBM12, RBM17, RBM22, RBM28, RBM34, RBM39, RBM42, RBM6, RBMX, RCN3, RCOR1, REEP3, RFC1, RFC2, RFC4, RFC5, RFTN1, RHBDD2, RHEB, RHOB, RIC8A, RIF1, RING1, RINT1, RIOX1, RMDN1, RNF149, RNF213, RNF5, ROR1, RP2, RPL11, RPL13, RPL22, RPL23, RPL24, RPL27, RPL29, RPL36, RPL36A, RPL36AL, RPL37, RPL39, RPL5, RPL7A, RPP25, RPP30, RPP40, RPRD1A, RPRD1B, RPRD2, RPS10, RPS11, RPS16, RPS17, RPS18, RPS19, RPS20, RPS21, RPS25, RPS26, RPS27, RPS28, RPS29, RPS3, RPS3A, RPS4X, RPS5, RPS7, RPS8, RPSA, RRAGA, RRAS, RRM2, RRP12, RRP15, RRP8, RRP9, RTCB, RTF2, RTN4, RUNX1, RUVBL1, RUVBL2, SAA1, SACM1L, SAE1, SAMD4B, SAMD9, SAMHD1, SAR1A, SARNP, SART1, SART3, SCPEP1, SCRN1, SDCBP, SDF2L1, SDF4, SDHA, SEC22A, SEC62, SEMA4B, SEPTIN10, SERINC1, SERINC3, SERPINC1, SERPINE1, SERPINH1, SETD3, SF1, SF3A1, SF3A2, SF3A3, SF3B2, SF3B3, SFPQ, SFXN3, SGMS2, SH3BP4, SHCBP1, SHMT2, SHTN1, SIN3A, SIPA1L3, SKIC8, SLC12A4, SLC15A3, SLC15A4, SLC16A3, SLC25A10, SLC25A11, SLC25A13, SLC25A24, SLC25A5, SLC25A6, SLC27A1, SLC2A1, SLC2A3, SLC30A1, SLC30A5, SLC30A9, SLC35B1, SLC35D1, SLC37A2, SLC38A1, SLC38A10, SLC38A2, SLC39A1, SLC39A7, SLC3A2, SLC41A3, SLC4A11, SLC4A2, SLC6A6, SLC7A5, SLIRP, SLMAP, SMARCA1, SMARCA4, SMARCA5, SMARCAD1, SMARCB1, SMARCC1, SMARCC2, SMC1A, SMC2, SMC3, SMC4, SMC6, SMCHD1, SMNDC1, SMPD1, SMU1, SMURF2, SND1, SNRNP200, SNRNP40, SNRPA, SNRPA1, SNRPB2, SNRPD2, SNTB2, SNW1, SNX1, SNX12, SNX17, SNX18, SNX3, SNX4, SOAT1, SP100, SPANXB1, SPANXD, SPART, SPEN, SPG21, SPINT2, SPRY4, SPRYD4, SPTBN1, SQSTM1, SRP14, SRP54, SRP9, SRRM1, SRRT, SRSF1, SRSF11, SRSF2, SRSF9, SSRP1, STAM, STARD3NL, STAU1, STEAP3, STIM1, STK4, STON2, STX10, STX12, STX16, STX3, STX4, STX6, SUCLA2, SUCLG2, SUMO3, SUMO4, SUPT6H, SURF6, SVIL, SYAP1, SYNCRIP, SYNE2, SYNGR2, SYNJ2BP, SYPL1, TACC1, TACSTD2, TAF15, TAF1B, TAF2, TAF5, TAP1, TAX1BP1, TBC1D15, TBK1, TBL1XR1, TBXAS1, TCOF1, TEX264, TF, TGFB1, TGFBI, TGFBR1, TGFBR2, THAP11, THBS1, THNSL1, THOC1, THOC2, THOC6, THYN1, TIGAR, TIMMDC1, TIMP1, TIMP2, TIMP3, TMA7, TMED1, TMED10, TMEM123, TMEM127, TMEM128, TMEM163, TMEM165, TMEM184B, TMEM192, TMEM245, TMEM248, TMEM263, TMEM43, TMEM50A, TMEM50B, TMEM59, TMEM63A, TMEM87A, TMOD2, TMPO, TMTC3, TMX2, TMX3, TNFRSF10B, TNFRSF10D, TNFRSF21, TNIP1, TOP1, TOP1MT, TOP2B, TOR4A, TP53, TRAM1, TRAM2, TRIM21, TRIM28, TRIM33, TRIP12, TRIR, TRMT1, TRMT112, TSLIG3B, TSPAN14, TSPAN3, TSPAN4, TSR1, TST, TTC38, TTYH3, TUBA8, TXLNA, TXNDC12, TXNIP, TYMP, TYMS, TYSND1, U2AF1, U2AF2, UBA2, UBE2I, UBE2J1, UBR5, UBXN7, UFC1, UFD1, UFM1, UGCG, UGT8, UHRF1, UPF1, UPP1, URB1, URB2, USE1, USO1, USP39, USP7, UTP14A, UTP20, VAMP3, VAMP7, VANGL1, VAPB, VARS1, VAT1, VCP, VCPIP1, VDAC1, VDAC3, VN1R5, VPS25, VPS50, VRK1, VTI1B, VTN, WDFY1, WDFY3, WDHD1, WDR11, WDR26, WDR36, WDR45B, WDR5, WDR55, WDR6, WDR74, WDR82, WRNIP1, XPNPEP1, XRCC1, XRCC5, XRCC6, XRN2, YBX3, YOD1, YTHDF2, YWHAH, ZC3H15, ZC3HAV1, ZDHHC12, ZDHHC20, ZFR, ZFYVE1, ZMYND8, ZNF207, ZNF217, ZNF326, ZPR1, ZW10
Column: 41467_2025_62862_MOESM5_ESM.xlsx-1_simple_list-T_Genes; 41467_2025_62862_MOESM5_ESM.xlsx-2_raw-T_Genes

Paper: PMC12357858 (part 2 of 2)
